Gene lists read by software from the paper's tables and supplementary files (Rummagene). Names were converted to human gene symbols, whatever the organism studied; row order is not kept.

Genes (5): AKT3 ETS1 SATB2 IGF2BP1 BMP2
Column: fendo-13-1054827.nxml--TFs
Caption: Knockdown of MALAT1 expression can attenuate osteogenic differentiation by mediating has-miR-214-3p/BMP2 axis (43) ( **Table 1**)  MALAT1 promotes osteogenic differentiation by activating transcriptional factors (TFs) through interacting with miRNAsBMP2OsxRunx2Smad4ETS1SATB2IGF2BP1AKT3

Paper: PMC9701821
